Paper: PMC11396050
Source: Rummagene, which extracts columns of genes from supplementary tables. Genes are given as human symbols even where the study used another organism, and not in the table's order.

Column: main.nxml-Table_3-GENE_NAME
Genes (26): BRCA1 MUTYH PMS2 ATM ABRAXAS1 EPCAM MSH2 TP53 NBN PIK3CA STK11 RAD51D BRIP1 CDH1 MRE11 MSH6 PTEN PALB2 BARD1 BRCA2 CHEK2 RAD51C RAD50 MLH1 XRCC2 APC

Column: mmc3.xlsx-Table_3-Table_3_List_of_genes_analysed_using_Hereditary_Cancer_Solution_HCS_CE-IVD_panel_by_Sophia_Genetics
Genes (23): MRE11 CDH1 RAD50 PMS2 PIK3CA XRCC2 MUTYH MLH1 TP53 NBN RAD51C EPCAM MSH2 MSH6 PALB2 BRCA1 ABRAXAS1 PTEN CHEK2 APC STK11 RAD51D BRIP1
